Gene lists read by software from the paper's tables and supplementary files (Rummagene). Names were converted to human gene symbols, whatever the organism studied; row order is not kept.

Genes (438): AASDHPPT, ABCD3, ABCE1, ABCF2, ACAD9, ACO1, ACTL6A, ACTR5, AHSG, AKR1B1, AKR1C2, ANKFY1, AP1G1, AP2A2, AP2S1, AP3D1, APOBEC3D, APOL2, APRT, ARF6, ARHGAP1, ARHGEF1, ARL1, ARMCX1, ASB6, ASCC3, ASNS, ATAD3B, ATG9A, ATL3, ATN1, ATP2A2, ATP5PB, ATP6V0C, ATP6V0D1, ATP6V1A, ATP6V1B2, ATP6V1C1, ATP6V1E1, B4GALT7, BAG3, BANF1, BMP2K, BOD1L1, BUB1, BZW2, C1orf35, C9, CALCOCO2, CAPN1, CAV1, CAV2, CAVIN2, CBL, CBLN4, CBR1, CC2D1B, CCDC9B, CCNT1, CCPG1, CCT2, CD59, CD63, CDK5, CDK9, CENPE, CEP131, CHD1, CHD8, CHERP, CHSY1, CISD3, CLIC4, CLTA, CLTB, CMAS, CNP, COL18A1, COL1A2, COL3A1, COL4A1, COL6A2, COPE, CORO1B, COTL1, CPSF1, CRTAP, CSNK1A1, CSNK2A1, CSTB, CTHRC1, CTNNA1, CTPS1, CTTNBP2, DAPK3, DCAF7, DCTN1, DDX42, DECR2, DHX15, DHX57, DLD, DLST, DNAH11, DNAJA1, DNAJA2, DNAJC10, DNM2, DNMBP, DRG2, DROSHA, DSTN, DTX3L, DVL2, DYNC1LI1, DYNLL1, DYRK1B, DZIP3, ECPAS, EDC4, EHD4, EIF3CL, EIF3E, EIF4H, EIF5, EMC1, ENKD1, EPG5, EPN1, EPRS1, ERGIC1, ERH, ERLIN2, ETFA, EVI5L, EXD2, FBL, FBN1, FBXW11, FERMT2, FGB, FGG, FIP1L1, FKBP15, FRG2B, FTL, FYCO1, GALNT2, GARS1, GCC2, GDI2, GEMIN4, GIPC3, GJA1, GLS, GLS2, GLUD1, GNA11, GNG12, GOLGA2, GPI, GPX8, GRB2, GRSF1, GRWD1, GSPT1, GTF2A1, H1-0, H1-3, H1-5, HABP4, HELZ2, HSD17B10, HSD17B12, HSDL2, HSPA1B, HSPB6, HYOU1, IFIT1, IFIT2, IFIT3, IFIT5, INF2, IPO4, ITGA5, ITGB1, ITPR2, KDELR3, KIAA1217, KIF21A, KIF5B, KPNA1, LACTB, LAMA5, LAP3, LCA5, LCN1, LDHA, LDHB, LGSN, LIMD1, LIPE, LLGL2, LMNB1, LMNB2, LONP1, LOXL2, LRCH1, LRCH3, LRPAP1, LRRC53, LSM2, LUZP1, LYZ, MAGED1, MAP1LC3A, MAP2K2, MAP7D1, MAPK6, MCM3, MCTS1, MEAK7, MECP2, MEPCE, MEST, MFGE8, MICAL1, MME, MMP24, MPC2, MRPL28, MRPS12, MTCH2, MTCL1, MTHFD1, MYADM, MYBBP1A, MYO15A, MYO9B, MYOF, NAMPT, NBR1, NCEH1, NCKIPSD, NCOA4, NDE1, NDUFA9, NDUFB4, NDUFS5, NEDD4, NFIA, NIBAN2, NIN, NMT2, NOS1, NQO1, NSF, NTMT1, NXF1, OAS1, OSBPL3, OSBPL5, OSBPL8, OSTC, OSTF1, OTUB1, OTUD6B, OXSR1, P2RY12, PAPSS2, PARP14, PARP4, PBXIP1, PDAP1, PEX14, PFN2, PGAM1, PGK1, PIP4P1, PLBD2, PLEKHD1, PLOD3, POLDIP3, PPIL4, PRDX2, PRDX3, PRKAR1A, PRMT1, PRPF40A, PRPS1L1, PRR4, PSMC1, PSMC3, PSMD3, PSMD7, PSMD9, PTDSS1, PTPMT1, PTPRK, RAB11FIP5, RAB13, RAB1B, RAB31, RAB35, RAB3B, RAB6B, RABGAP1, RAC3, RAN, RANGAP1, RAP1GDS1, RARS2, RBM15B, RBM27, RBM33, RBM39, RDH11, RFTN1, RGS20, RHOC, RIC8A, RIN1, RMDN3, RNF213, RNH1, RO60, ROCK1, RP9, RPL13A, RPL35A, RPL36AL, RPL37A, RPN2, RRAS, S100A10, SAFB2, SAMD9, SCAF8, SCRIB, SDF4, SDHA, SEPTIN6, SF3A2, SF3B2, SFXN3, SHFL, SIL1, SKIC3, SLC1A5, SLC25A10, SLC25A18, SLC25A4, SLC39A10, SLC3A2, SLC75A1, SLIRP, SLK, SMARCA4, SMU1, SNRPA, SNRPD1, SNRPF, SNX4, SNX9, SON, SPON2, SQOR, SRP14, SRP19, SRP9, SRPRA, SRPRB, SRSF6, SSB, STAT2, STIM1, STIP1, STK3, STT3A, STXBP3, SURF4, TANC1, TAPBP, TARDBP, TAX1BP3, TCIRG1, TECR, TFB1M, TFRC, TGFBI, THBS1, THY1, TMEM33, TMEM35A, TNC, TNFRSF10B, TNIP1, TNPO1, TOM1L2, TOP2A, TOP2B, TOR1AIP1, TOR4A, TRIM38, TRIP12, TRPA1, TUBB4A, U2SURP, UBA1, UCHL1, UPF2, UQCC1, UQCRQ, USO1, USP2, USP34, USP5, USP7, UTRN, VAPA, VPS11, VPS35, VRK2, VTN, VWA5A, WARS1, WDR11, WDR33, WDR77, WDR82, WFS1, XRN2, YARS1, YTHDC1, ZEB1, ZNF432, ZNF727, ZNF804A
Column: 41467_2025_64211_MOESM3_ESM.xlsx-Sheet1-Gene_Symbol

Genes (245): A2M, ABCB6, ABCB9, ABTB3, ACTR8, AKAP8, AMBP, APOA1, APOC3, ARID1B, ARL6IP6, ASB15, ATN1, AUTS2, AXL, B4GALNT1, BMP2K, BRD4, BST1, C1QB, C1orf198, C1orf35, C4A, CA1, CALU, CBL, CBLL1, CBX4, CCDC85C, CCL20, CCNL1, CCNT1, CD63, CDK11B, CDK9, CENPF, CFAP298, CFB, CFI, CHD8, CHERP, CIT, CLK3, CLSTN1, COL4A1, COL4A2, CP, CPQ, CPSF6, CPSF7, CRYBA1, CRYBA2, CRYBA4, CRYBB1, CRYGC, DCAF7, DCUN1D5, DIAPH2, DNAJC17, DOCK7, DYRK1A, EFEMP2, ENTR1, FAM117A, FAM117B, FAM53C, FAM76B, FBLN5, FGA, FGB, FGG, FHL3, FLCN, FNBP1L, FOXF2, FYRD1, GIPC2, GLCCI1, GORASP1, GPATCH1, GPX3, GTF2A1, GTF2A2, GTF2E2, GUSB, H3-3A, HBP1, HEXIM1, HEXIM2, HMG20B, HNRNPDL, HNRNPF, HNRNPUL1, HSBP1, HSPA8, HTT, IGF2, IGFALS, IGFBP2, IGFBP3, IGLL5, INO80E, IQGAP2, IQSEC1, ITGA5, ITGB1, ITIH3, KCNE3, KCTD17, KHDRBS1, KHDRBS3, KPNA1, KPNA2, KPNA3, KPNA4, KPNA5, KPNA6, KRT17, KRT27, LARP7, LEMD2, LMNA, LMNB1, LMNB2, LPXN, LRCH1, LRCH3, LRRTM2, LTF, MECP2, MED17, MEPCE, MXRA5, MYH7, MYORG, N4BP1, NEDD4L, NEK1, NEO1, NFIX, NFRKB, NGLY1, NKX2-8, NLK, NONO, NR4A3, NSRP1, NUAK1, NUDT21, PBXIP1, PHC3, PHLDA1, PIN1, PLEKHB2, POF1B, PPARD, PPCDC, PPIL4, PPP1R10, PRAF2, PRPF38A, PRRT1, PSPC1, PTTG1IP, PTX3, PZP, RAB11FIP1, RAB11FIP5, RBM15B, RBM17, RBM27, RBM33, RCN2, RCN3, RING1, RNF111, RNF169, RSBN1, RYR1, SAP30BP, SCGB1D2, SDCCAG8, SEC13, SEC16A, SELENOP, SENP1, SERPINA3, SERPING1, SFPQ, SH3TC2, SHROOM1, SLC39A10, SLC39A6, SMARCB1, SMARCC2, SNRNP70, SNRPA, SNRPB, SNRPD1, SNRPD2, SOWAHC, SP1, SPP2, SUMO3, SYNGAP1, TAF1, TAF13, TAF2, TAF4, TAF5, TAF6, TAF8, TBPL1, TF, TFG, TFPT, TGM2, THBS2, TIAL1, TMEM14C, TMEM50B, TMPO, TP53BP2, TRMU, TROAP, TRUB2, TSPYL5, TUBB8, U2SURP, UBALD2, USP34, VNN1, VNN2, VPS25, VRK2, WDCP, WDR33, WDR5, WDR82, WTAP, YY1, YY2, ZCCHC14, ZCRB1, ZNF281
Column: 41467_2025_64211_MOESM4_ESM.xlsx-Supplementary_data_2-Symbol

Genes (114): A2M, ABCB6, ABTB3, AKAP8, AMBP, APOA1, APOC3, ASB15, ATN1, AUTS2, BRD4, C1QB, C4A, CALU, CBL, CBLL1, CCL20, CCNT1, CDK13, CDK9, CENPF, CFAP298, CFB, CFI, CHERP, CIT, CLSTN1, CP, CPQ, DIAPH2, DNAJC17, DYRK1A, EFEMP2, FBLN5, FGA, FGB, FGG, FHL3, FNBP1, GPATCH1, HBP1, HMG20B, HSBP1, HTT, IGF2, IGFBP2, IGFBP3, IGH, IGSF11, INO80E, KCNE3, KHDRBS1, KPNA1, KRT1, LARP7, LEMD2, LMNA, LMNB1, LPXN, LTF, MECP2, MED17, MXRA5, MYORG, NEDD4L, NEO1, NFIX, NKX2-8, NLK, NSRP1, PIN1, POF1B, PPIL4, PPP1R10, PRAF2, PRPF38A, PRRT1, PSPC1, PTTG1IP, PTX3, PZP, RBM15, RBM27, RBM33, RCN2, RCN3, RNF111, RNF169, RYR1, SAP30BP, SDCCAG8, SEC13, SELENOP, SENP1, SNRNP70, SNRPA, SP1, TAF1, TAF13, TAF2, TAF4, TAF5, TAF8, TF, TFG, TGM2, TMPO, TRUB2, TSPYL5, TUBB, U2SURP, USP34, WTAP, ZCRB1
Column: 41467_2025_64211_MOESM4_ESM.xlsx-Supplementary_data_2-KO_Name

Paper: PMC12532996
